Paper: PMC5327365
Source: Rummagene, which extracts columns of genes from supplementary tables. Genes are given as human symbols even where the study used another organism, and not in the table's order.

Column: jcav08p0162.nxml--Gene_Symbol
Caption: based on mutation data in the Catalogue of Somatic Mutations in Cancer (COSMIC) database **1**  Full cDNA sequences and target regions of selected genesAPCBRAFCTNNB1EGFR ex18EGFR ex21FBXW7KRASMSH6NRASPIK3CASMAD2SMAD4TP53
Genes (11): APC, BRAF, CTNNB1, FBXW7, KRAS, MSH6, NRAS, PIK3CA, SMAD2, SMAD4, TP53
